Gene lists read by software from the paper's tables and supplementary files (Rummagene). Names were converted to human gene symbols, whatever the organism studied; row order is not kept.

Genes (12): MRPS15 RNF123 FUNDC2 MRPS24 TRIP10 COX10 RPL3L NDUFB4 NDUFB11 MDH2 PARVB CHCHD10
Column: biomolecules-14-01376.nxml-Table_1-Gene_Symbol

Paper: PMC11592009
